Paper: PMC4905463
Source: Rummagene, which extracts columns of genes from supplementary tables. Genes are given as human symbols even where the study used another organism, and not in the table's order.

Column: oncotarget-07-11137-s002.xlsx-GENE_LIST_SIGNIF-Gene_ID
Caption: from mBC patients expressed genes of M2 monocytes' activation state (i.e. IL-10 and CCL20) (**Supplementary Table 1**)
Genes (232): LONRF3 SACS IL18R1 MMP8 CTNNB1 ACVR1B CEBPD UPP1 PPFIBP2 MFGE8 LTF DNAAF9 CCL20 BPNT1 CIITA F5 STX1A KCNE1 NR3C2 SLAMF6 CPM TGFBR3 B4GALT4 PRSS23 PASK NEMP1 MAPDA STEAP4 FLNB ATM GPA33 FMN1 SOX4 LCK GZMH NELL2 BCAT2 AKAP12 INPP4B SYN1 PTPRCAP APOL3 CHIT1 CCR7 OLAH FN1 LY9 ZBTB16 MS4A1 MTHFD1L ZNF831 MAFB SDC4 SMG7 NOCT CACNA2D2 HTRA1 OLFM4 IL24 BCL2 GFOD1 RCN1 ELANE EOMES ST6GAL1 HBEGF CD5 AHR CD3G SDC2 CCR3 TMEM51 PER2 ING4 TNFSF10 AQP3 HIVEP2 APOL2 FKBP5 C3 CD2 GBP4 PHAF1 PLEKHA1 ZAP70 FAM169A TEX2 SAP30 ZDHHC16 CXCL10 ZSCAN5A FCRL6 SRGAP1 NLRP3 SLAMF7 ZFAND5 FAM89A LHFPL2 GZMA DZIP3 KLF7 AKAP5 AMPH ECHDC2 SLC35E4 RAP2A TRIM11 IRF3 LDHA CSGALNACT2 VSIG4 POGLUT3 KLRG1 RAD1 VIM ARL4A SETDB2 SPOCK2 MAF GBP5 GPATCH4 IL10 VAT1 PROSER1 MESD ZNF184 BCL11B GRB10 AGPAT5 S1PR1 CH25H ETS1 PARD6B ATF3 SNX25 ATPSCKMT CD160 SLC4A8 CD8A RFX5 MAOA HMGB2 CORO2A QSOX1 FCER1A IKZF3 KLF12 TLE1 PLIN2 SLC19A2 MCCC2 MAPK7 AGFG1 BLNK HLA-DOA JPT2 IL2RB TPST1 MDM2 THBD JDP2 TRAT1 SPIN4 CD40 TSPAN14 IL12RB2 PNP ATP10D MACROH2A1 APOA2 EVL KRABD5 CAMK2D ID2 SERPINE1 IL7R RPAP3 ASPH ZBTB43 EEF2K GBP1 CA8 PPM1K CX3CR1 BCAT1 CD3D LPAR1 ATOH8 JCHAIN ACKR3 ENPP3 KLRB1 GPR160 LYSMD2 ALOX15B SLC36A1 OLR1 FAM117A FLVCR2 SEMA6B WIPI1 PTGER2 DPP4 ADAMTS2 PRF1 GAS2L3 TUBB6 P2RY10 HLA-DMB P2RY1 PLEKHB1 MKI67 ADAM17 IMP3 PTCH1 CDKN1A QSOX2 RORA PLBD1 EREG CXCL9 RGCC FOSL1 LEF1 LLGL2 JAG1 MERTK DDIT4 NOSIP BAG3 KLF9 THBS1

Column: oncotarget-07-11137-s002.xlsx-GENE_LIST_SIGNIF-Associated_Gene_Name
Caption: from mBC patients expressed genes of M2 monocytes' activation state (i.e. IL-10 and CCL20) (**Supplementary Table 1**)
Genes (235): SETDB2 LY9 LCK GFOD1 PPM1K DDIT4 CA8 MMP8 ZDHHC16 PLEKHA1 ZBTB43 CORO2A ALOX15B OLAH ACKR3 EREG VIM THBS1 CXCL9 PRSS23 GZMH MKI67 NLRP3 B4GALT4 CCR3 C3 SOX4 JDP2 PNP FAM169A AGFG1 ENPP3 IRF3 S1PR3 BCAT1 IL24 CEBPD LDHA SDC4 PTGER2 ACVR1B NELL2 NEMP1 IL2RB KLF12 HLA-DOA UPP1 LONRF3 TRAT1 LLGL2 NOSIP INPP4B ZFAND5 ZSCAN5A ID2 TUBB6 NCOR2 CX3CR1 SDC2 BAG3 CH25H AGPAT5 RPAP3 KCNE1 CD160 NCBP3 ATOH8 MDM2 SMG7 TRIM11 SLC19A2 DZIP3 PPFIBP2 SLAMF6 PLIN2 IKZF3 ETS1 ING4 BCL2 PTPRCAP ATPSCKMT SNX25 OLFM4 CCL4 TMEM51 FKBP5 ELANE IL10 ZBTB16 KLRB1 S1PR1 PROSER1 CPM ZNF184 PLBD1 LTF TGFBR3 LPAR1 APOA2 ADAM17 CHIT1 FOSL1 AQP3 BCL11B ASPH OLR1 CD40 FN1 AKAP12 CACNA2D2 SERPINE1 MAFB PARD6B CAMK2D MAF SLC36A1 ATP10D ZNF831 FLVCR2 IMP3 POGLUT3 EOMES FAM89A CDKN1A GPA33 BPNT1 SPOCK2 RGCC TEX2 IL18R1 HBEGF THBD MACROH2A1 TLE1 RCN1 PASK DNAAF9 CCL20 FAM117A PHAF1 GBP1 P2RY10 ECHDC2 WIPI1 MCCC2 GPR160 MAPK7 MERTK PRF1 P2RY1 SYN1 CIITA MS4A1 GZMA PLEKHB1 ATF3 HMGB2 BCAT2 CD5 SRGAP1 BLNK SAP30 CD3D MAPDA CD2 NOCT TNFSF10 RAP2A VSIG4 GBP5 LEF1 SACS ATM CD8A MTHFD1L ZAP70 MESD FCER1A EEF2K RORA LYSMD2 STEAP4 HIVEP2 FLNB SPIN4 VAT1 KLRG1 CSGALNACT2 EVL TSPAN14 KLF9 AHR GRB10 ADAMTS2 JCHAIN QSOX1 LHFPL2 SLC35E4 SLAMF7 CD3G IL12RB2 JAG1 PTCH1 CCR7 AMPH FMN1 APOL2 DPP4 SLC4A8 CTNNB1 MAOA STX1A APOL3 FCRL6 SEMA6B PER2 F5 NR3C2 CXCL10 QSOX2 IL7R AKAP5 GBP4 GAS2L3 MFGE8 RAD1 KLF7 HLA-DMB KRABD5 GPATCH4 TPST1 ST6GAL1 ARL4A RFX5 HTRA1
